Gene lists read by software from the paper's tables and supplementary files (Rummagene). Names were converted to human gene symbols, whatever the organism studied; row order is not kept.

Genes (10): SIRT6 SIRT7 HDAC5 HDAC2 SIRT4 SIRT5 SIRT3 SIRT1 HDAC6 SIRT2
Column: IANN_56_2418958.nxml-Table_1-HDACs

Paper: PMC11514411
